Paper: PMC11361967
Source: Rummagene, which extracts columns of genes from supplementary tables. Genes are given as human symbols even where the study used another organism, and not in the table's order.

Column: fmed-11-1406748.nxml-Table_2-Gene_names
Genes (17): COL12A1, COL6A1, LUM, COL6A3, ANXA2, ANGPTL7, KERA, ALDH3A1, COL1A1, VIM, TGFBI, DCN, COL6A2, C3, BGN, THBS4, MAMDC2
